Source: Rummagene, which extracts columns of genes from supplementary tables. Genes are given as human symbols even where the study used another organism, and not in the table's order.

Genes (10): PITX2 MYOG MYF6 FOSL1 MYF5 MYOD1 MEF2C YBX3 PRRX2 TEAD4
Column: life-13-00659.nxml--Upregulated_Genes
Caption: negative correlations with the absolute value of correlation coefficient > 0.8 are shown in **Table 5**  Correlations between the expression of miRNAs and their potential target genes. CPM, counts per million; FC, fold change; FDR, false discovery rateFBXO31MAFBDNMT3ACDKN1AMTF1RPS6KA5TAGLN2HOXA9FOXO4BCL2CRKFOXO3HMGA1TP63ZFP91ITM2BCCND1CASP3KLF10ALDH5A1RHOUCAV1ZBTB10HIF3ACATPDCD4PDGFRB

Genes (8): RORC CEBPA DMRT2 GATA4 DPF3 RXRG IRX6 CHCHD3
Column: life-13-00659.nxml--Unnamed_6

Paper: PMC10056610
